Paper: PMC9241011
Source: Rummagene, which extracts columns of genes from supplementary tables. Genes are given as human symbols even where the study used another organism, and not in the table's order.

Column: au2c00245.nxml--Unnamed_0
Caption: Ka are linearly proportional to the number of π-electrons on PAHs (Figure 3l and **Table 1**)  Association Constants between Metallacage 4 and Different PAHsguest moleculesG1G2G3G4G5G6
Genes (5): CLIC1, BAG6, C6orf47, PRB3, GPANK1
